Paper: PMC7214438
Source: Rummagene, which extracts columns of genes from supplementary tables. Genes are given as human symbols even where the study used another organism, and not in the table's order.

Column: 41419_2020_2525_MOESM1_ESM.docx-3-Supplementary_Table_4_Human_tRNA_modification_enzyme_genes_identified_by_homology_based_comparative_genomics_techniques_3
Caption: This study was approved by the Medical Ethics Committee of Shenzhen University (Approved no. 20**1**)  Supplementary materials
Genes (34): TRMT2B, ZDHHC12, TRMT1, DRAM1, NSUN5, PPP1R15A, COL1A1, AHSG, NAT10, TRMT11, TRMT2A, FTSJ1, NSUN2, MRM2, NSUN6, SCHIP1, COL1A2, NSUN4, MMP1, TARBP1, ADAT3, NSUN3, NOP2, USP31, ARFIP1, TRMT112, APOC3, FTSJ3, SPANXN3, GSTA1, SPACDR, ADAT2, APOA1, TRMT13
